Paper: PMC3150397
Gene lists read by software from the paper's tables and supplementary files (Rummagene). Names were converted to human gene symbols, whatever the organism studied; row order is not kept.

Column: pone.0023144.s004.xls-Table_S4-Unnamed_1
Caption: genes, with a false discovery rate (FDR) set at 0.05 (Tables S1, S2, S3, **S4**)  List of SAM significant genes for PC346Flu2 cell line.(XLS)  Click here for additional data file
Genes (7): GPR88, DEGS1, UBE2E3, STEAP2, KLF9, RHOU, RGS2

Column: pone.0023144.s001.xls-Table_S1-Unnamed_1
Caption: were 253 SAM significant genes, with a false discovery rate (FDR) set at 0.05 (**Tables S1**)  List of SAM significant genes for PC346C cell line.(XLS)  Click here for additional data file
Genes (41): GUCY1A2, ZBTB16, FKBP5, ZMYND11, ADAP1, POLR1G, NRXN2, RHOU, STEAP1, PRKCB, ASIC4, BLTP1, TBC1D22B, P2RX2, FBXW2, CALCA, METRN, POU6F1, HERC3, USP40, SLC14A1, FUS, DGLUCY, NDUFB6, YEATS2, ATP6V1F, DNAAF5, PSEN1, LRRC23, KLK2, MTHFD1, NFKBIA, PTCH2, GRM7, PDIA5, ZNF710, STAT3, ZNF142, HSBP1L1, GPR88, SV2B

Column: pone.0023144.s003.xls-Table_S3-Unnamed_1
Caption: significant genes, with a false discovery rate (FDR) set at 0.05 (Tables S1, S2, **S3**)  List of SAM significant genes for PC346Flu1 cell line.(XLS)  Click here for additional data file
Genes (201): ENTREP1, ADPRM, KCNK1, GPR34, IGF1, ELOC, MCCC2, ATAD2, DRG1, FLVCR2, SPICE1, PRKAR2B, LRRC8D, PIAS1, LRATD1, RALGPS2, RAB4A, CMC2, LGMN, FAM107B, PDZRN3, BLOC1S4, NAT1, RNF2, H4C8, HOOK1, MKLN1, HLX, PSPH, PRDM16, MORC4, NDRG1, CYP2U1, ZBTB16, HILPDA, EPB41L5, VAV3, CITED2, TRIB3, UGDH, MERTK, ORC5, KLF9, ID3, RALBP1, DIPK2A, MTMR4, PON1, RNF150, NDFIP2, STK17A, BBS10, ACSL3, FRYL, LRIG1, CENPN, PIK3C2A, DBI, ARCN1, SGK1, EHF, GLUD1, TUBE1, GRHL2, EPDR1, DESI2, AGO3, SHROOM3, PACSIN2, THYN1, CRTAP, PPP1R13B, PHLDA2, PPM1A, ITGAV, ADAM10, ROR1, MAP2K4, PLPP1, GNAI1, WWC1, NFKBIA, ZBTB10, ENDOD1, ACAD8, ARRDC1, ARID5B, DNM1L, SIRAL2, EDEM3, EML1, ROPN1, SEC24D, TWSG1, ZFHX3, MTMR11, ELL2, ZNF821, CFAP69, ANXA2, ADORA2A, HIF1A, IER3, SSR3, SLC2A1, EAF2, STEAP2, TM9SF3, MAP1B, CREB3L2, CLINT1, RHOU, CDC50B, BBX, ADAM29, ERO1A, MSTO1, GSTM3, SORD, BAMBI, STEAP1, CACNA1A, KLK2, TNC, OTULINL, ZNF189, UAP1, HPGD, ASAH1, SSR1, CRYGD, PDIA5, MRPL11, SSBP2, PMEPA1, STK17B, ODC1, SIPA1L1, ACADSB, LPAR3, PDLIM5, PSAT1, TMEM268, SEC24B, TRIB1, IRX5, RHOB, ERO1B, CHST2, CBLL1, TGFBR3, PSMC6, LETM1, GABRD, ATP6V1C1, TXNDC16, PIK3R3, NOTCH1, SLC22A23, MAP7D1, SGK3, ZNRF2, CORO2A, BCAP29, PGGHG, PLEKHF2, PPP2CB, GDE1, NAMPT, FZD5, GDF15, TP53INP1, GALNT1, GDNF, MAFB, ECI2, ELOVL5, SMS, IQCK, NRIP1, CUX1, GADD45G, AP3S1, IRF2BPL, ID1, TPD52, APPBP2, FUS, STBD1, PCDH17, FKBP5, RABL3, LMO4, GPR88, SLCO1B3, ASCL1, LTBP1, MBOAT2, MFSD6, CLDN8, DNAJC3
